Source: Rummagene, which extracts columns of genes from supplementary tables. Genes are given as human symbols even where the study used another organism, and not in the table's order.

Genes (64): ADAMTS9, ADCY5, ADH1B, AGTR2, AHRR, ALDH2, ANK1, ANKRD55, AP3S2, BCAR1, BCL11A, C2CD4A, CDKAL1, CHRNA3, CLIP2, CYP24A1, DGKB, EGLN2, FTO, GLIS3, GRB14, HERC2, HLA-DRB1, HMGA2, HNF1A, HNF4A, HPSE2, IGF2BP2, IL18RAP, IL2RA, IL7R, IRF4, IRS1, JAZF1, KCNJ11, KCNQ1, KITLG, KLHL42, LCT, LEKR1, MC1R, MC4R, MTNR1B, NAT2, NOTCH2, PPARG, PRC1, PROX1, SAE1, SLC16A11, SLC30A8, SLC45A2, SLC8A3, SPRY2, STAT3, TCF7L2, TLE1, TLE4, TMEM116, TP53INP1, TYRP1, WFS1, ZFAND6, ZMIZ1
Column: pgen.1008385.s029.xlsx-Frequencies-Unnamed_4
Caption: the frequency differences for numerous trait-related or predisposing alleles in the Iranian ethnic groups (**S10 Table**)  Allele frequency estimates for selected SNPs.Estimates are given separately for the Iranian ethnic groups and the 1000 Genomes populations.(XLSX)  Click here for additional data file

Paper: PMC6759149
